Paper: PMC12515888
Gene lists read by software from the paper's tables and supplementary files (Rummagene). Names were converted to human gene symbols, whatever the organism studied; row order is not kept.

Column: SupplementaryFile1.pdf-0-Gene
Genes (8): DIDO1, GID8, IL19, IL20, RBM23, SLC17A9, SLC52A3, TCFL5

Column: DataSheet1.xlsx-PD14_logRBD-gene
Genes (11): ACSF3, CASZ1, CCL4, FAM124A, GRID2, KIAA1549L, OLFM4, PLCE1, PRDM16, RGL1, SIRT2

Column: DataSheet1.xlsx-BD28_AnySE-gene
Genes (5): CTNNA3, GGH, KCTD8, LSAMP, TTPA

Column: DataSheet1.xlsx-BD28_logRBD-gene
Genes (9): CSMD1, DIDO1, IL19, MTUS2, PHACTR4, PTAFR, SHROOM3, SLC39A11, SLC7A7

Column: DataSheet1.xlsx-BD28_logNT50-gene
Genes (9): AGK, CDH13, CHST11, DLGAP1, NAV2, PTPRN2, RNF220, RYR3, SCD5
